Gene lists read by software from the paper's tables and supplementary files (Rummagene). Names were converted to human gene symbols, whatever the organism studied; row order is not kept.

Genes (5): NLRP1, NLRP2, NLRP3, NOD1, NOD2
Column: ijms-21-00899.nxml--Human; ijms-21-00899.nxml--Rat; ijms-21-00899.nxml--Mouse; ijms-21-00899.nxml--Canine
Caption: as ocular infection, dry eye, glaucoma, retinal ischemia, age-related macular degeneration (AMD), and DR. **Table 1**  NOD-like receptors (NLRs) in Ocular TissuesNLRP1mRNAProteinNLRP3NOD1NOD2NLRP2

Genes (10): NLRC4, NLRC5, NLRP10, NLRP2, NLRP3, NLRP6, NLRP7, NLRX1, NOD1, NOD2
Column: ijms-21-00899.nxml--Ref; ijms-21-00899.nxml--Ref_1; ijms-21-00899.nxml--Ref_2
Caption: as ocular infection, dry eye, glaucoma, retinal ischemia, age-related macular degeneration (AMD), and DR. **Table 1**  NOD-like receptors (NLRs) in Ocular TissuesNLRP1mRNAProteinNLRP3NOD1NOD2NLRP2

Paper: PMC7037099
